Paper: PMC4206563
Gene lists read by software from the paper's tables and supplementary files (Rummagene). Names were converted to human gene symbols, whatever the organism studied; row order is not kept.

Column: v1.xml-Table_2-Gene_symbol
Genes (24): AIM2, CDH1, CDKN2A, DAPK1, DCC, EBF3, GSTP1, HOXA11, HOXA9, IRF8, IRX1, MAGEA3, MGMT, MLH1, MST1, RARB, RASSF1, RASSF5, SERPINA12, SERPINB5, TM4SF19, TP73, TRIM58, ZNF671

Column: v1.xml-Table_3-Gene_ID
Genes (25): DLX1, HOXA10, HOXB3, HOXB6, HOXB9, HOXC10, HOXC11, HOXC13, HOXC4, HOXC5, HOXC9, HOXD10, HOXD11, HOXD3, HOXD4, HOXD8, LHX6, MEIS2, NKX6-1, ONECUT2, PBX4, POU4F1, POU6F2, SATB2, SHOX2

Column: v1.xml-Table_3-Gene_symbol
Genes (27): DLX1, HOXA10, HOXB3, HOXB6, HOXB7, HOXB9, HOXC10, HOXC11, HOXC13, HOXC4, HOXC5, HOXC9, HOXD10, HOXD11, HOXD3, HOXD4, HOXD8, LHX1, LHX6, MEIS2, NKX6-1, ONECUT2, PBX4, POU4F1, POU6F2, SATB2, SHOX2
